Paper: PMC7546223
Gene lists read by software from the paper's tables and supplementary files (Rummagene). Names were converted to human gene symbols, whatever the organism studied; row order is not kept.

Column: peerj-08-10069-s006.xlsx-Table_S1-Table_S1_Gene_description_of_the_TsT26_targeted_panel_and_related_genetic_alterations_identified_in_various_tumor_types
Caption: NGS libraries were prepared using the TsT26 panel (Illumina, San Diego, CA, USA) (**Table S1**)  Gene description of the TsT26 targeted panel and related genetic alterations identified in various tumor types  Click here for additional data file
Genes (26): AKT1 ALK APC BRAF CDH1 CTNNB1 EGFR ERBB2 FBXW7 FGFR2 FOXL2 GNAQ GNAS KIT KRAS MAP2K1 MET MSH6 NRAS PDGFRA PIK3CA PTEN SMAD4 SRC STK11 TP53

Column: peerj-08-10069-s011.xlsx-Table_S6-Table_S6_Clinical_utility_of_the_detected_variants_resulted_from_the_TsT26_sequencing
Caption: were able to associate a subsequent clinical action to a reported detected molecular alteration (**Table S6**)  Clinical utility of the detected variants resulted from the TsT26 sequencing  Click here for additional data file
Genes (16): BRAF CTNNB1 EGFR ERBB2 FBXW7 FGFR2 KIT KRAS MAP2K1 MET MSH6 NRAS PDGFRA PIK3CA PTEN TP53

Column: peerj-08-10069-s013.xlsx-Table_S8-Unnamed_2; peerj-08-10069-s013.xlsx-Table_S8-Unnamed_25; peerj-08-10069-s012.xlsx-Table_S7-Unnamed_4; peerj-08-10069-s010.xlsx-Table_S5-Unnamed_1; peerj-08-10069-s009.xlsx-Table_S4-Unnamed_15
Caption: raw data of detected variants extracted from Illumina Variant Studio software are available in **Table S8**  Raw data of detected variants extracted from Illumina Variant studio software  Click here for additional data file
Genes (23): APC BRAF CDH1 CTNNB1 EGFR ERBB2 FBXW7 FGFR2 GNAQ GNAS KIT KRAS MAP2K1 MET MSH6 NRAS PDGFRA PIK3CA PTEN SMAD4 SRC STK11 TP53

Column: peerj-08-10069-s013.xlsx-Table_S8-Unnamed_24
Genes (20): APC BRAF CDH1 CTNNB1 EGFR FBXW7 FGFR2 GNAS KIT KRAS MAP2K1 MET NRAS PDGFRA PIK3CA PTEN SMAD4 SRC STK11 TP53
